Paper: PMC7175547
Source: Rummagene, which extracts columns of genes from supplementary tables. Genes are given as human symbols even where the study used another organism, and not in the table's order.

Column: 12974_2020_1740_MOESM4_ESM.docx-0-Gene
Caption: described [26]. The primers employed in the current study are shown in Additional file **4**  Additional file 4. Table S1. Primer sequences used in this study
Genes (7): HDAC6 HDAC5 HDAC4 HDAC3 HDAC1 HDAC2 GAPDH
